Paper: PMC538261
Gene lists read by software from the paper's tables and supplementary files (Rummagene). Names were converted to human gene symbols, whatever the organism studied; row order is not kept.

Column: 1471-2105-5-185-S3.xls-Breast-Unnamed_2
Caption: ovarian, 177 for breast, 129 for oral cancer and 2 for prostate cancer [see **Additional file 3**]  Additional File 3Gene markers for prostate, breast, ovarian, oral, and lung cancer. This file presents the Top Er scores for each cancer studied when compared to its normal tissue. There is a result table with gene information for each cancer on separate tabs  Click here for file
Genes (139): FHL1 FABP4 TOMM7 RPL10A LDB2 KLF9 PDGFA IMPDH1 RPL37 RPL13A RPS9 JUN GNG11 NUP210 LDHA RPL32 HLF SRPX RPS17 ARL6IP1 RPL3 RPS24 RPS4X LRRC15 FXYD1 RPLP1 AQP1 GSN TPX2 VEGFD H2AZ2 SPRY1 ARID5B RPL13 RPL12 ENTREP1 RUNX1T1 MEOX1 DUSP1 RPS3 CSRP1 H2AZ1 SULF1 RPL37A RPL5 RPL29 BGN CIRBP KRT15 ITM2A UBE2C TXNIP CRIM1 CDK2AP2 MYH11 RPL21 FN1 EEF1A1 CNN1 RACK1 RPS23 RPL17 RPL31 TAGLN TK1 RPS27 RPLP0 EGR1 PIK3R1 RPL41 IER2 CCN1 NCALD ENPP2 MEOX2 ITGA7 PLPP1 RPS3A MYLK PIK3C2G STAT5A RPS20 NACA NTRK2 DMD CYCS RPL10 SFRP1 RPS2 RPL14 DUSP6 RPL23 TOP2A IGF1 BTF3 RPL11 RPL6 SYNM TPT1 PGK1 MFGE8 CLEC3B MATN2 COL17A1 CAV1 GPC3 THBS2 PTN RPS15A HBB DST SEMA5A CXCL2 ZBTB20 CACNA1E RPS21 CDKN1C CX3CL1 PLPP3 CLDN5 DLK1 ISG15 CCL15 UBE2S RPS29 TP63 ACTG2 PFDN5 EEF1G HDGF CXCL12 CLDN8 SLC12A2 PRDX1 SPARCL1 ACTA2 RPL34 TGFBR2 EGFR

Column: 1471-2105-5-185-S3.xls-Ovarian-Unnamed_2
Genes (224): SERPINF1 CFH NR2F2 IGFBP5 STAT5B PENK TYRO3 PDZRN3 TOMM34 CD9 KRT7 SLC4A3 CHI3L1 VLDLR JAK1 RHOBTB3 UGT2B7 DDR2 EGR3 HMGA1 NID1 GRB7 MTUS1 INHBB UCP2 QSOX1 LAD1 KRT8 LSR ARL4C GSTM3 CBX7 AGRN NUP210 PLXNB1 ATP2A2 HLF SPARCL1 ZEB2 CD99 GIPC1 LRRC17 CD24 EIF4A1 PTPRF SELENOP GATM CELSR2 NDN GNG11 DSP SYNGR2 PEG3 EZR EPHA1 MAF MAOB ITPR1 THRA TNS2 STAR BCAM IER2 SCNN1A TFPI CDKN1C CDS1 CDKN1A CDH11 DST PTPRD C1S PDGFRA CLDN3 LMNB1 AOX1 CAPG RNASE4 PMP22 CCNB1 CLEC2B AK3 SMARCA2 CKS2 PAX8 CSDC2 GSTM5 CDH1 TACSTD2 SLPI MUC1 ARHGEF6 EGR1 CXADR KLF9 MSLN DHRS2 FBN1 NR4A1 WFS1 APOD MRPL3 ABCA8 CP EMP3 PTTG1 UBXN8 MACROH2A1 LAPTM4B ID2 VAMP8 TCEAL1 TNFAIP3 ST13 C7 MORF4L2 HDGF TGFBR3 FOXO3 CELSR1 RHOB NBL1 COL16A1 IGFBP4 CPZ COX7A1 EDNRA CFHR1 PTGIS FBXL7 ITM2A SLC16A3 FLRT2 CLDN4 EPS8 PIM1 FOS PPP1CA ANXA3 PPP1R12B KLK6 JUNB CACNB2 LTBP4 UBE2C SPINT2 JUN LMOD1 CLDN7 TNXB JAM3 COL6A2 CRIP1 COL6A1 CDH6 SNRPB FOXO1 ADRM1 PRKCI NFE2L2 SVIL TK1 PKP3 RGS2 BTG2 KLK8 ALDH1A1 AMHR2 DDR1 DUSP1 PBX3 MFAP4 FOSB PJA2 CALD1 SCARB1 MYH11 HS3ST1 PARP1 ADH5 TBC1D4 ABCA6 FEZ2 MEST SPP1 FCGRT HTRA1 CCN5 SOX9 EMILIN1 AFF1 FOLR1 PKD2 GPX1 SERPINE2 TCF21 ARHGAP8 ECM2 WFDC2 NME1 WWC1 SGCE ENG ERBB3 PTPN13 PDGFRB PGK1 GREB1 GATA4 CD302 ZFP36 FHL2 ID3 COL14A1 LAMA2 TFAP2A ASS1 PPL PRSS8 JUND KRT18 BAMBI ELOB FOXN3

Column: 1471-2105-5-185-S3.xls-Oral-Unnamed_2
Genes (98): C1S C3 PPL SCEL LGALS1 RAD21 IFI6 FN1 HPGD CYP3A5 MDK STAT1 KRT13 TYRP1 ABLIM1 LGALSL EREG EXPH5 CHRNE COBL ELL3 AQP3 DSG3 LUM LDHB FNDC3B AIM2 IFIT1 PLEKHF1 DSG2 SOD2 ID4 TXN GPX3 USP18 SERPINB2 RTP4 TGM3 CRNN IVL SPRR1B PDLIM5 TPPP3 PELI1 SPRR3 CBLB TRIM29 DUOX1 ALOX12 SPINK5 TFRC ASPN TIAM1 LY6G6C LYN IFI44L DSG1 KRT4 TGM1 IL1RN SLC7A1 HLA-C CLDN17 DSC2 SPRR1A MSRB1 MAL FGFBP1 KLK12 MMP1 RHCG HLTF PLSCR1 PRSS3 SCPEP1 FTL IFI44 PPP2R2A TGFBI TUBB TNFSF10 CTSC NPR3 ISG15 GPRC5A TNS3 CYP2C18 POF1B BST2 NEBL CYP2C9 ADD3 CRCT1 EMP1 IGFBP7 IFITM1 MMP13 TPM1

Column: 1471-2105-5-185-S3.xls-Lung-Unnamed_2
Genes (29): ADIRF PECAM1 VWF CLDN18 TCF21 GPC3 FHL1 TEK CD52 LST1 AGER FBLN1 TGFBR2 TBX2 AQP1 EMP2 RAMP2 LAMP3 CLDN5 CFD FABP4 CLEC3B GRK5 MARCO CAV1 MFAP4 FCN3 S100A8 ADH1B

Column: 1471-2105-5-185-S3.xls-Prostate-Unnamed_2
Genes (5): PDLIM5 FLNC AMACR SIM2 HPN

Column: 1471-2105-5-185-S1.xls-Sheet2-Unnamed_2
Caption: genes found to be reliable markers varied greatly between cancer types [see Additional File **1**]  Additional File 1Gene markers that distinguish between prostate, breast, ovarian, oral, and lung cancer. This file presents the Er scores of genes expression levels that are consistently up or down in a given cancer compared to its normal tissue (Er>0.9) but not in any of the other four cancers (Er<0.6)  Click here for file
Genes (90): KRT4 RPS4X HTRA1 RHOBTB3 RPL41 AIM2 PIK3R1 PKD2 RPS17 AFF1 ENPP2 ELOB RPL6 NACA ABCA6 TIAM1 RPL34 RPLP1 DSG3 UBXN8 CBLB GATA4 DST COL14A1 LRRC17 RPL13 RPS24 RPL13A IMPDH1 KRT13 PTPRD EIF4A1 ALOX12 RUNX1T1 TBC1D4 MMP13 IGF1 RPL37A SPRR1B HLTF CPZ CDH6 NPR3 GRB7 GIPC1 LRRC15 FGFBP1 SERPINB2 TYRP1 PJA2 RPS23 RPL5 ECM2 SOD2 EREG ZEB2 PPP2R2A JAK1 PRKCI AGER GATM DHRS2 NR2F2 RPS27 SIM2 PIK3C2G ITPR1 TGM3 HS3ST1 TYRO3 PAX8 RACK1 FBXL7 DSG1 MARCO FLRT2 FOXO3 TCEAL1 IFI6 ADD3 TFRC STAR GREB1 RPS20 MEOX1 RPL14 PDLIM5 CYP2C9 CACNA1E CYP2C18
